Paper: PMC11696681
Gene lists read by software from the paper's tables and supplementary files (Rummagene). Names were converted to human gene symbols, whatever the organism studied; row order is not kept.

Column: 41467_2024_Article_55182.nxml-Table_1-Gene
Genes (18): PRLR, ACOT7, SLC5A9, SLC13A2, GM2A, AGXT2, SLC36A2, RAD1, RAI14, TTC23L, AHR, AGXT, NADK2, SLC6A18, ABO, ELOC, CDK12, MCCC1

Column: 41467_2024_55182_MOESM3_ESM.xlsx-SD_4-Unnamed_2
Genes (27): SLC5A9, ABO, NIPSNAP3B, ACOT7, CPS1, PSMD9, NADK2, AGXT, GM2A, SLC6A18, RAD1, PRLR, AGXT2, AHR, GLDC, ELOC, FGF6, SLC13A2, CDK12, SLC36A2, MCCC1, SLC16A10, TTC23L, ACSM2B, RAI14, NAT2, SLC6A13
